Paper: PMC7607169 (part 1 of 2)
Source: Rummagene, which extracts columns of genes from supplementary tables. Genes are given as human symbols even where the study used another organism, and not in the table's order.

Column: MOL2-14-2727-s002.xlsx-Cluster_Classical-Gene_Symbol
Caption: samples. Noteworthy, a number of DLX genes (DLX1, DLX2, and DLX5; Tables S6 and **S7**)  Table S7. Genelist of glioblastoma and chromosome localization  Click here for additional data file
Genes (453): ABCB4, ABCD2, ABLIM1, ACACB, ACOX2, ACP6, ACSBG1, ACSL3, ACSS3, ADAM19, ADAMTS18, ADAMTS3, ADAMTS9, ADCYAP1R1, ADGRL2, ADGRL3, ADORA1, AFAP1L1, AGPAT4, AGT, AHCYL1, AHCYL2, AJUBA, AKAP12, ALDH1L1, ALDH4A1, ALDH6A1, ALDH7A1, ALK, ANGPT1, APBB2, APOL4, APOLD1, AQP4, ARAP2, ARAP3, ARC, ARHGAP26, ARHGAP29, ARHGAP6, ARHGEF26, ARL4A, ARSJ, ART3, ASPHD2, ATP13A4, ATP1B2, B3GLCT, BBOX1, BCAT1, BDNF, BEAN1, BHLHE41, BLM, BMAL1, BMPR1B, BOC, C6orf15, CA2, CACNG4, CAMK2B, CARMIL1, CCDC102B, CCDC169, CCDC8, CCDC80, CCN4, CCND2, CCSAP, CCT6A, CD82, CDC42EP4, CDH4, CDH6, CDK6, CDKN2C, CGNL1, CHPT1, CHRM3, CHRNA1, CHST7, CHST8, CITED1, CITED2, CLDN10, CLDN5, CLVS1, CMYA5, CNGA3, CNR1, COL23A1, COL25A1, COL28A1, COL4A5, COL4A6, COL9A3, COLGALT2, CORO2B, CPNE4, CPNE5, CREB5, CRIM1, CSPG4, CSRP2, CST3, CTNNA2, DBP, DENND2A, DLC1, DMRTA2, DOCK1, DOK5, DPEP1, DPF3, DPP4, DSCAM, DSEL, DTNA, DUSP4, DUSP5, DUSP6, ECHDC2, EDN1, EFNA2, EFNB2, EGFR, EID3, ELOVL2, EMILIN2, EMILIN3, EMX2, ENKUR, ENTREP1, EPHA2, EPHX2, ESRRG, ETV4, ETV5, EVA1C, EYA2, EYA4, F2R, F2RL1, F3, FABP7, FAM131B, FAM171B, FAT1, FBN3, FBXO17, FGF1, FGF12, FGFR3, FIBIN, FKBP1A, FMN2, FMOD, FOCAD, FOXF1, FOXG1, FOXL2, FOXQ1, FREM2, FRMD3, FZD3, FZD5, FZD7, GABBR1, GAS1, GATM, GDF15, GJA1, GJC1, GLDC, GLI2, GNAS, GNG7, GPR37, GPR37L1, GPRC5B, GPRC5C, GRAMD1C, GRIK1, GRIK3, HAPLN4, HEPACAM, HES1, HGD, HNF4G, HOMER1, HOPX, HOXB3, HS3ST3B1, HSD17B6, ID3, IER5L, IGDCC4, IGFBP1, IGFBP2, IGFBP5, IGSF3, IL1RAP, IL20RA, ILDR2, INSYN2A, ITGA2, ITGA7, ITGB8, ITPKB, JAG1, KCNE4, KCNF1, KCNIP1, KCNJ16, KCNN2, KCNQ2, KCTD15, KIAA0040, KL, KLHL29, KLHL4, KLHL9, LAMA2, LAMB3, LANCL2, LANCL3, LDLR, LDOC1, LFNG, LGI1, LGR4, LGR6, LIX1, LMO3, LOC728392, LPL, LRATD1, LRP4, LRRC17, LRRN2, LRRN3, LRRTM2, LTBP1, LYPD1, LYPD6, LZTS1, MAEL, MAP3K5, MAP7, MARVELD3, MAST4, MDM4, MEIS1, MEOX2, MLC1, MLLT3, MMP16, MMP28, MMRN1, MOXD1, MPV17L, MRPS17, MSX1, MT1M, MT3, MYBPC1, MYO5C, NADK2, NDP, NEDD9, NELL2, NES, NETO2, NIPSNAP2, NKX2-2, NMB, NOS2, NPAS3, NPNT, NR2E1, NR3C2, NSUN7, NT5E, OCLN, OPLAH, OSBPL3, OXTR, P2RY1, PAQR9, PAX6, PCDH9, PCDHGC3, PCSK5, PDE1C, PDE4B, PDE7B, PDGFA, PDGFC, PDGFD, PDLIM4, PDZD2, PGCKA1, PHKA1, PHKG1, PIK3C2B, PINLYP, PIPOX, PKIB, PLA2G4C, PLA2G5, PLAAT3, PLAT, PLD5, PLEKHG1, PLPP3, PLPPR5, PMEPA1, POSTN, POU3F2, POU3F3, PPARGC1A, PPFIA2, PPP1R1C, PREX2, PSPH, PTCHD1, PTGFRN, PTGS1, PTHLH, QPCT, RAB34, RAB7B, RAMP1, RASEF, RASGRP1, RBM48, RDH13, RERGL, RET, REV3L, RFX4, RGCC, RGMA, RGS20, RGS5, RGS6, RHOJ, RHPN2, RIMS4, RLBP1, RNF157, RNF180, ROR1, RORA, RORB, RPH3A, RSRC1, RUBCNL, S100A13, SALL1, SAMD4A, SCG2, SDC3, SEC14L1, SEC14L2, SEC61G, SEMA5A, SEZ6L2, SFRP4, SFXN3, SHC4, SHOX2, SHROOM2, SHROOM3, SIAE, SIX5, SLC10A4, SLC15A2, SLC18B1, SLC1A2, SLC1A3, SLC24A3, SLC27A3, SLC35F1, SLC35F2, SLC4A4, SLC4A7, SLC6A11, SLC7A11, SLC8A1, SLCO1C1, SLITRK5, SLX4IP, SNRPE, SOCS2, SOX9, SPRY1, SPRY2, SPRY4, ST8SIA5, STAC, STARD4, STEAP3, STK17A, STON2, SUMF2, SYTL5, TENM4, TFCP2L1, TGFB2, TGFB3, TIMP3, TLCD1, TLE2, TMEM108, TMEM154, TMEM158, TMEM221, TMEM47, TMT1A, TMT1B, TNFAIP6, TNFRSF19, TNXB, TRAF4, TRIB2, TRIM24, TRIO, TRIP6, TRMT9B, TSPAN7, TSTD1, UGGT2, USP53, VASN, VAV3, VOPP1, WIPF3, XYLT1, YAP1, ZDHHC14, ZDHHC23, ZEB1, ZFHX4, ZFYVE21, ZIC2, ZMAT4, ZNF217, ZNF519, ZNF521, ZNF713, ZNF880, ZYX

Column: MOL2-14-2727-s002.xlsx-Cluster_Mesenchymal-Gene_Symbol
Caption: samples. Noteworthy, a number of DLX genes (DLX1, DLX2, and DLX5; Tables S6 and **S7**)  Table S7. Genelist of glioblastoma and chromosome localization  Click here for additional data file
Genes (417): ACP3, ACP5, ACSL1, ADA2, ADAM28, ADGRE1, ADGRE2, ADORA3, AIF1, ALOX5, ALOX5AP, ALPK2, AMPD3, ANKRD22, ANPEP, ANXA4, AOAH, APBB1IP, APOBEC3G, AQP9, ARHGAP24, ARHGAP30, ARHGAP9, ARHGDIB, ARL11, ARPC1B, ATP8B4, B4GALT1, BST1, C1QA, C1QB, C1QC, C1orf162, C2, C3AR1, C5orf46, C6orf141, CACNA2D4, CALHM6, CAPG, CARD16, CARD6, CASP1, CASP4, CASP8, CCL13, CCL18, CCL20, CCL7, CCL8, CCR1, CCR5, CD109, CD14, CD163, CD1D, CD209, CD300A, CD37, CD48, CD53, CD55, CD58, CD69, CD72, CD74, CD84, CD86, CDCP1, CFD, CHI3L1, CHRNA9, CIMAP1B, CLDN23, CLEC2B, CLEC4A, CLEC7A, CLIC2, CLIC6, CMKLR1, CMTM7, CNIH3, COL8A2, COPZ2, CPED1, CPQ, CPVL, CRTAP, CSF1R, CSF2RA, CSF2RB, CSTA, CTBS, CTSB, CTSC, CTSS, CTSZ, CXCL1, CXCL13, CXCL2, CXCL3, CXCL5, CXCL6, CXCR4, CYB5R2, CYBA, CYBB, CYTIP, DAB2, DDR2, DOCK2, DOCK5, DOCK8, DOK3, DSC2, DSE, DUSP23, EBI3, EMB, EVA1A, EVI2A, EVI2B, F11R, F13A1, FAM20A, FBLN5, FBP1, FCER1G, FCGR2B, FCGR2C, FCGR3B, FGL2, FHL2, FLI1, FLVCR2, FNDC3B, FOLR2, FPR1, FPR3, FUCA1, FXYD5, FYB1, G0S2, GALNT5, GALNT6, GAPT, GCNT1, GIMAP1, GIMAP2, GIMAP4, GIMAP6, GIMAP7, GIMAP8, GLMP, GMFG, GNA15, GNS, GPNMB, GPR160, GPR183, GPR34, GPR39, GPR65, GPR82, GPR84, GYPC, HACD4, HAMP, HAVCR2, HBEGF, HCAR3, HCK, HCLS1, HFE, HHEX, HK3, HLA-DMA, HLA-DMB, HLA-DOA, HLA-DPA1, HLA-DPB1, HLA-DQB1, HLA-DRA, HLA-DRB1, HPSE, HRH2, HSPA6, IFI16, IFI30, IGF1, IKZF1, IL10, IL10RA, IL13RA1, IL15, IL18, IL1R1, IL1R2, IL1RN, IL21R, IL32, IL4R, IL6R, IMPA2, INAFM1, INSC, IQGAP1, IRAG2, IRAK3, ITGA9, ITGAM, ITGB2, JAK3, KCNE3, KCNJ15, KLHL6, KMO, KYNU, LACC1, LAIR1, LAMP2, LAPTM5, LCP1, LCP2, LGALS8, LIF, LILRA2, LILRB1, LILRB2, LILRB4, LPAR5, LPCAT2, LRRC8E, LRRFIP1, LST1, LTBP2, LTC4S, LY75, LY86, LY96, LYN, LYZ, MAFB, MAN1A1, MAN2A1, MAP3K8, MCEMP1, MERTK, MGAT4A, MICA, MICB, MILR1, MMP19, MNDA, MOCOS, MPEG1, MR1, MRO, MS4A4A, MS4A6A, MS4A7, MSR1, MVP, MXD1, MYOF, NABP1, NAIP, NCF2, NCF4, NCKAP1L, NFATC2, NFE2L3, NINJ2, NLRC4, NMRK1, NOD2, NPC2, NPL, NRP2, OLFML2B, OLFML3, PARVG, PDK3, PIK3AP1, PIK3CG, PIK3R5, PILRA, PLAU, PLBD1, PLD1, PLEK, PLTP, PLXDC2, PROCR, PRRG4, PSTPIP2, PTER, PTGES, PTGS2, PTPN22, PTPRC, PTX3, PYCARD, RAB11FIP1, RAB27A, RABGAP1L, RAC2, RARRES1, RASSF3, RASSF5, RBM47, RGS1, RGS10, RGS18, RGS2, RHBDF2, RNASE1, RNASE2, RNASE6, RNF149, RUNX2, S100A11, S100A4, SAMSN1, SASH3, SCIN, SEL1L3, SELL, SELPLG, SERPINA1, SERPINB1, SERPINF1, SGMS2, SH3TC1, SIGLEC1, SIGLEC10, SIGLEC7, SIRPB2, SLA, SLAMF8, SLC11A1, SLC2A5, SLC31A2, SLC66A3, SLC7A7, SLC7A8, SLCO2B1, SNX20, SP100, SP140L, SPHK1, SPINK1, SPINT2, SQOR, SRGN, SRPX, SRPX2, ST14, ST8SIA4, STAB1, STING1, STK26, STOM, SYK, SYNGR2, SYTL4, TAGAP, TBC1D1, TBC1D8, TBXAS1, TCIRG1, TDO2, TFEC, TGFB1, TGFBI, TGFBR2, TGM2, THEMIS2, TLR1, TLR2, TLR4, TLR5, TLR7, TLR8, TM6SF1, TMEM119, TMEM176A, TMEM176B, TMEM273, TMEM37, TMEM52B, TNFAIP2, TNFAIP8, TNFRSF10C, TNFRSF10D, TNFRSF11A, TNFRSF1B, TNFSF10, TNFSF13, TNFSF13B, TNFSF8, TPP1, TRAF3IP3, TREM1, TREM2, TRIM38, TYMP, TYROBP, UCP2, VAMP5, VAMP8, VMO1, VNN1, VSIG4, VSIR, ZC3H12A, ZC3HAV1

Column: MOL2-14-2727-s002.xlsx-Cluster_Outlier_1-Gene_Symbol
Caption: samples. Noteworthy, a number of DLX genes (DLX1, DLX2, and DLX5; Tables S6 and **S7**)  Table S7. Genelist of glioblastoma and chromosome localization  Click here for additional data file
Genes (561): AAK1, ABLIM3, ACSL6, ACTL6B, ACVR1C, ADCY1, ADCY2, ADD2, ADIRF, ADRA1A, ADRB1, AGAP2, AK5, AKAP5, AKR1C1, AKR1C2, AKR1C3, ANK3, ANKH, ANKRD29, ANKS1B, ANO4, ANO5, ANXA3, AP3B2, ARFGEF3, ARHGAP44, ARHGEF4, ARHGEF7, ARPP21, ARRB1, ASRGL1, ATP1B1, ATP2B2, ATP6V1G2, ATP8A1, ATP8A2, BASP1, BCAS1, BCAS4, BCL11B, BDH2, BHMT2, BOK, BRINP1, BSN, BTBD8, C11orf87, C14orf132, C1QTNF4, C1orf21, C1orf87, C8orf34, CA4, CA8, CABLES1, CABP1, CACNA1B, CACNA1E, CACNA2D1, CACNA2D3, CACNG3, CALB2, CALN1, CALY, CAMK1D, CAMK2A, CAMK2G, CAMK4, CAMTA1, CAPN3, CARNS1, CASKIN1, CBLN2, CCDC85A, CCK, CDC42, CDH18, CDH8, CDK5R2, CDKL2, CDKL5, CDS1, CDYL2, CELF3, CELF4, CELF5, CELF6, CEP126, CHD5, CHGB, CITED2, CLCA4, CLDN11, CLIC5, CNDP1, CNKSR2, CNP, CNTN4, CNTNAP4, COBL, CPEB3, CPLX1, CPLX2, CPNE6, CREG2, CRTAC1, CSMD3, CTNNA3, CUX2, CYP26B1, CYP46A1, CYP4F3, CYP4X1, DAAM2, DACH2, DCUN1D5, DDN, DHRS9, DLG2, DLGAP2, DNAJA4, DNAJC6, DNM1, DNM3, DOC2B, DOCK3, DOK5, DOK6, DPP10, DRC11, DRP2, DUSP26, DUSP8, DYNC1I1, EDIL3, EDN1, EEF1A2, EFHB, EFHD1, EHD3, EIF3M, ELOVL7, ENC1, ENHO, ENPP2, ENTREP2, EPB41L1, EPB41L4B, EPHB6, EPHX4, ERBB4, ETNPPL, EXPH5, FA2H, FABP6, FAIM2, FAM107A, FAM107B, FAM133A, FAM13C, FAM171A1, FAM171B, FARP1, FAXC, FBXL16, FBXO2, FBXO41, FEZF2, FGF12, FGF13, FKBP1A, FNDC5, FOCAD, FRRS1L, FSD1L, FSTL5, FUT9, FXYD7, GABBR1, GABRA1, GABRA2, GABRA4, GABRA5, GABRB1, GABRB2, GABRB3, GABRD, GABRG1, GABRG2, GAD1, GAD2, GALNT17, GALNTL5, GAS2, GJB6, GNAL, GNAO1, GNAS, GNB5, GNG3, GOLGA7B, GPR22, GPR83, GREM1, GRIN2A, GRIN2B, GRIP1, GRK3, GRM1, GRM3, GRM5, GRM7, GSTM3, GSTM5, HCN1, HECW1, HECW2, HHATL, HHIP, HLF, HMGCLL1, HOOK1, HPCAL4, HRK, HS3ST2, HS3ST4, HS6ST3, HTR2A, HTR2C, HUWE1, ID3, IGFBP1, IL1RAPL1, INA, IPCEF1, IRAG1, ITSN1, JAKMIP1, JCAD, JPH3, KALRN, KCNAB1, KCNAB2, KCNB1, KCNJ3, KCNJ4, KCNJ9, KCNK1, KCNK12, KCNK3, KCNMA1, KCNN3, KCNQ2, KCNQ5, KCTD16, KCTD4, KIAA0319, KIAA1549L, KIF1A, KIF5A, KIF5C, KIFC2, KIRREL3, KLHL32, KLHL9, KLK6, KNDC1, KRT222, KSR2, LDB3, LDOC1, LILRA4, LPAR3, LRFN5, LRP2BP, LRRC7, LRRC8B, LRRTM1, LY6H, MACIR, MAG, MAGEE1, MAGI1, MAL, MAL2, MAP1A, MAP3K9, MAP4, MAP7D2, MAPK10, MBP, MCF2, MEGF10, MICU3, MLLT3, MN1, MOBP, MOG, MSX1, MTURN, MTUS2, MYOT, MYRF, MYRIP, MYT1L, NAP1L3, NAPB, NAV3, NCAM1, NCS1, NDRG4, NEBL, NECAB1, NEFL, NEFM, NFASC, NGEF, NKAIN2, NME7, NMNAT2, NPTXR, NPY, NRG3, NRGN, NRIP3, NRXN3, NSG2, NSMF, NTN4, NTRK2, NTSR2, OGFRL1, OLA1, OLFM1, OPALIN, OPTN, OTUD7A, P2RY14, PACSIN1, PAIP1, PAIP2B, PAK3, PAK6, PALM, PAQR5, PAQR6, PAQR8, PCDH20, PCLO, PCP4, PCP4L1, PCSK2, PCSK6, PCYT1B, PDE2A, PDE4DIP, PDYN, PEX5L, PGAP4, PGBD5, PHACTR1, PHACTR3, PHF24, PHYHD1, PHYHIP, PITPNM3, PKP4, PLA1A, PLCH1, PLCL1, PLCXD2, PLCXD3, PLEKHA6, PLEKHH1, PLP1, PPFIA2, PPM1H, PPP1R14A, PPP1R16B, PPP1R17, PPP1R1A, PPP1R1B, PPP2R2C, PPP4R4, PRDM16, PRKCB, PRKCZ, PRR18, PRRT2, PSD3, PTGDS, PTH2R, PTPN5, PTPRO, PTPRT, PWWP3B, RAB11FIP4, RAB3B, RAB3C, RAB6B, RAI2, RALGAPA2, RALYL, RAP1GAP, RAPGEF4, RAPGEF5, RASGEF1A, RASGRF2, RASL10A, RBFOX1, RBFOX3, REEP1, RELN, REPS2, RGS4, RGS7, RGS7BP, RIMBP2, RIMS1, RIMS2, RIMS3, RIPOR2, RNF130, RPL27A, RPS6KA6, RSPO2, RTN1, RUNDC3A, RUNX1T1, RYR1, S100A1, S1PR5, SART1, SATB1, SCN2A, SCN3B, SDK2, SEMA4D, SFRP4, SGIP1, SGSM1, SH3BGRL2, SH3GL2, SH3GL3, SHANK1, SHANK2, SHANK3, SHISAL1, SHTN1, SLC12A5, SLC14A1, SLC17A6, SLC17A7, SLC1A4, SLC1A6, SLC22A15, SLC24A4, SLC25A27, SLC25A4, SLC25A48, SLC30A10, SLC32A1, SLC35F3, SLC39A12, SLC60A1, SLC6A13, SLC7A10, SLC7A14, SLCO1A2, SLIT2, SLITRK1, SLITRK4, SLITRK5, SMIM43, SNAP25, SNAP91, SNCA, SNCB, SNORC, SNRPN, SOWAHA, SOX1, SPHKAP, SPMIP6, SPOCK1, SPOCK3, SPX, SRCIN1, SRD5A1, SRRM4, SST, SSTR1, ST6GALNAC1, ST6GALNAC3, ST8SIA3, STMN2, STOX2, STRBP, STUM, STXBP1, STXBP5, STXBP5L, STXBP6, STYK1, SULT4A1, SV2B, SVIP, SVOP, SYN1, SYN2, SYNE1, SYNGR3, SYNPO2, SYNPR, SYT1, SYT13, SYT16, SYT4, SYT9, TAC3, TAFA2, TAGLN3, TBC1D30, TDRD9, TENM2, TF, TLCD4, TMEFF2, TMEM125, TMEM130, TMEM151B, TMEM196, TMEM200A, TMEM235, TMEM35A, TMPRSS3, TPD52L1, TPM3, TPPP, TRHDE, TSPOAP1, TTC9B, TTLL7, TUBB4A, TULP4, TXNL1, UBE2QL1, UNC13C, UNC5A, VAT1L, WDR13, WIF1, XK, XKR4, ZCCHC12, ZNF280B, ZNF365, ZNF385B, ZNF423, ZNF540

Column: MOL2-14-2727-s002.xlsx-Cluster_Outlier_2-Gene_Symbol
Caption: samples. Noteworthy, a number of DLX genes (DLX1, DLX2, and DLX5; Tables S6 and **S7**)  Table S7. Genelist of glioblastoma and chromosome localization  Click here for additional data file
Genes (81): ADAMTS6, AGTPBP1, ANAPC5, ANKFN1, ANKRD36B, ARHGAP35, CBFA2T2, CBX3, CCNL2, CHD2, CIRBP, CPSF6, CREBZF, CRIPT, CSMD2, DIS3L2, DMXL1, DPY19L2, EED, FBXO9, FOXO6, GART, GNAS, GRAMD2B, GSPT1, GSTA4, HFM1, HIF3A, HNRNPA1, HNRNPU, IFI44, ITPKB, JMJD1C, KCNH8, KCNT2, KIF23, L3MBTL1, MAGI1, MAP4K4, METTL3, MYEF2, NAA25, NASP, NAV2, NFASC, NFIB, NPL, NREP, NSUN6, PDCD5, PELI1, PGAP1, PNISR, PTBP2, QKI, RAB11FIP3, RBM15, REV3L, RFX4, RIMKLB, RPAIN, RSKR, SCAF4, SEMA6A, SFPQ, SMN1, SOS1, SOX5, SPG7, SREK1, SRSF1, TRMT13, TTC14, XPO1, YLPM1, ZCCHC7, ZGRF1, ZNF207, ZNF302, ZNF493, ZNF662

Column: MOL2-14-2727-s002.xlsx-Classical_vs_Rest-Gene_Symbol
Caption: samples. Noteworthy, a number of DLX genes (DLX1, DLX2, and DLX5; Tables S6 and **S7**)  Table S7. Genelist of glioblastoma and chromosome localization  Click here for additional data file
Genes (515): ABCD2, ABCG1, ABLIM3, ACKR1, ACSBG1, ACSL1, ACSL3, ACSS3, ADAM19, ADAMTS9, ADGRB3, ADGRG1, AFAP1L1, AGTPBP1, AHCYL2, AIM2, AK4, AKAP7, AKR1C3, ALCAM, ALDH6A1, ALDH7A1, ALPK2, AMPD3, ANKS1B, ANO5, AOAH, APBB2, APOL4, AQP1, AQP3, AQP4, ARAP3, ARC, ARHGAP22, ARHGAP24, ARHGAP28, ARHGEF26, ARL4A, ARRB1, ART3, ASPHD2, ASTN1, ATP13A4, ATP1B2, ATRNL1, B3GLCT, BASP1, BBOX1, BCAN, BCAS1, BCL11B, BMAL1, BMP7, BMPER, BNC2, BRINP2, BTBD17, BTC, C1QA, C1QB, C1orf162, C2orf72, C3AR1, C6orf15, CA2, CACNA1A, CACNA2D1, CACNA2D3, CADM3, CADM4, CADPS, CAPN3, CARMIL1, CCND2, CD163, CD36, CD52, CD55, CD72, CD82, CD84, CDC42EP4, CDCA7L, CDH2, CDH4, CDH6, CECR2, CFD, CHST8, CIRBP, CITED1, CKB, CLDN11, CLGN, CMTM7, CNGA3, COL11A1, COL15A1, COL25A1, COL28A1, CORO2B, CPM, CPNE4, CPNE5, CREB5, CRISPLD1, CRTAM, CSF2RB, CSPG5, CTSC, CTSH, CTSS, CXCL12, CYP26B1, DAB2, DDAH1, DENND2A, DIPK1C, DLG1, DMRTA2, DNM3, DOCK10, DOCK5, DOK3, DPF3, DSC2, DSEL, DTNA, DUSP23, DUSP4, DUSP6, DYNC1I1, DZIP1, EBI3, EDIL3, EDNRB, EGFL6, EGFR, ELAPOR2, ELMO1, ELOVL2, EMB, EMILIN3, ENPP2, ENPP4, ENPP5, EPB41, EPB41L3, ERC2, ETV1, ETV4, ETV5, EVA1A, EVI2A, EXO5, EYA2, F13A1, F2R, F3, F5, FABP7, FAM107B, FAM133A, FAM181B, FAM20A, FAM89A, FAT3, FBXL2, FBXO17, FGF12, FGF13, FGFBP3, FGFR3, FOLR2, FOXG1, FPR3, FREM2, FRMD5, FYB1, GADD45A, GALNT13, GAS1, GATM, GCNT1, GFRA1, GHR, GLDC, GLI2, GLIPR1, GNA15, GNAI1, GNAS, GNG7, GPHN, GPNMB, GPR37L1, GPRIN3, GREM1, GRHL1, GRIA3, GRIA4, GRIK1, GUCY1A1, GUCY1B1, GXYLT2, H2AC6, HACD4, HEPACAM, HES1, HGF, HMGCS1, HNF4G, HOPX, HPSE, HRH2, HS3ST3B1, ID4, IER5, IGF1, IL15, IL1R1, INSYN2A, ITGA7, ITGA9, ITGB8, ITPRID2, JAG1, JAK3, KCNAB2, KCNF1, KCNIP1, KCNK12, KCNQ2, KCNS3, KIF21A, KLF11, KLHDC8A, KLHL4, KMO, L1CAM, LACC1, LAIR1, LAYN, LCP1, LDLR, LFNG, LGR4, LPL, LRATD1, LRATD2, LRP4, LRRC17, LY96, MACROD2, MAFB, MAGEE1, MAN1A1, MAN2A1, MANEAL, MAP1A, MAP1B, MAP3K8, MAP3K9, MARK1, MARVELD3, MASP1, MBP, MDM4, MEIS1, MEOX2, METTL3, MIPOL1, MKLN1, MLC1, MOG, MPEG1, MPV17L, MRC1, MS4A4A, MS4A7, MSI2, MT3, MTAP, MYLK, MYO10, MYO1D, MYO5C, MYOT, MYRF, NABP1, NAIP, NBL1, NCF4, NCKAP1L, NDP, NDRG2, NES, NETO2, NFIA, NHS, NIPSNAP2, NLGN3, NLRC4, NMB, NOS2, NOVA1, NPAS3, NPNT, NPY1R, NQO1, NR2E1, NRXN3, NSG1, NSUN7, NT5DC3, OLFML2B, P2RY1, PAICS, PARM1, PCDH10, PCDH19, PCDH9, PCDHGC3, PCLO, PCSK6, PDE3B, PDE4B, PDE7B, PDGFA, PDK4, PGAP4, PHACTR1, PHKG1, PHLDB2, PHLPP1, PIK3AP1, PILRA, PINLYP, PIPOX, PLCB4, PLCL1, PLD5, PLPP4, PLXDC2, POLE4, POPDC1, POPDC3, POU3F2, PPARGC1A, PPFIA2, PPP1R16B, PPP1R1C, PPP2R3A, PRF1, PRICKLE1, PRKAR2B, PRRG4, PSPH, PSTPIP2, PTER, PTGDS, PTPDC1, PTPRM, RAB11FIP1, RAB27B, RAB34, RAB38, RAB9B, RABGAP1L, RAD18, RALGPS2, RCAN2, REPS2, RFTN2, RFX4, RGS12, RGS6, RHOJ, RHPN2, RNF125, RNF149, RNF150, RNF157, RNF180, RNF217, ROBO2, RPH3A, RPS6KA6, RUNX2, SALL1, SAMSN1, SCN9A, SEC61G, SELL, SEMA3C, SEMA4D, SEMA6A, SEMA6D, SEZ6, SFRP2, SFXN3, SGCD, SH3GL2, SH3GL3, SHOX2, SHROOM2, SHROOM3, SHTN1, SIGLEC10, SLAMF8, SLC16A10, SLC16A7, SLC18B1, SLC24A3, SLC31A2, SLC44A1, SLC4A4, SLC6A11, SLC6A9, SLC7A8, SLCO1C1, SLCO2B1, SLCO3A1, SLCO5A1, SLFN11, SLFN5, SLIT2, SLX4IP, SMOC2, SOBP, SOCS2, SORCS3, SOX10, SOX2, SOX9, SPATA6, SPECC1, SPHK1, SPINT2, SPOCK1, SPRY1, SPRY2, SPRY4, SPTBN1, SRD5A1, ST14, ST6GAL1, ST8SIA5, STAB1, STAMBPL1, STMN3, SULF1, SUSD5, SVIP, SYK, SYNE1, SYNGR2, TACR1, TBC1D1, TBC1D30, TBC1D8B, TBC1D9, TENT5C, TFCP2L1, THBS1, THY1, TIMP3, TLCD1, TLE2, TLR4, TLR5, TLR8, TMEFF2, TMEM163, TMEM200A, TMEM200B, TMEM221, TMEM231, TMEM273, TMT1B, TMTC1, TNFAIP8, TNFRSF19, TOGARAM2, TOX2, TPPP, TRAM1L1, TRIB2, TRIM9, TRIO, TSTD1, TTYH1, TXNL1, UCP2, UGT8, UHRF1, VAT1L, VAV3, VSIG4, WIPF3, WNT5A, ZC4H2, ZDHHC13, ZDHHC2, ZDHHC23, ZEB1, ZFYVE21, ZIC2, ZNF114, ZNF160, ZNF521, ZNF677, ZNF738, ZNF804A

Column: MOL2-14-2727-s002.xlsx-Proneural_vs_ret-Gene_Symbol
Caption: samples. Noteworthy, a number of DLX genes (DLX1, DLX2, and DLX5; Tables S6 and **S7**)  Table S7. Genelist of glioblastoma and chromosome localization  Click here for additional data file
Genes (412): ACOX2, ACSS3, ADD2, ADGRE5, ADGRL3, AFAP1L2, AFDN, AGAP2, AGPAT4, AJUBA, ALCAM, AMOTL2, ANKS1B, ANO3, ANXA1, ANXA4, APOBEC3G, ARFGEF3, ARHGEF7, ARK2C, ARPP21, ARSI, ARSJ, ASPM, ASXL3, ATAT1, ATCAY, AURKB, B4GALNT1, BACH2, BAMBI, BASP1, BCAS1, BCL11A, BEND4, BMP8B, BRIP1, BUB1B, C1QL1, C1QTNF1, CA10, CADM2, CADPS2, CAMTA1, CARD16, CARMIL1, CASP1, CASP8, CAVIN1, CBX2, CCNA2, CCNB2, CD109, CD200, CD274, CD58, CD99, CDC25A, CDC7, CDH19, CDK1, CDK5R1, CELF3, CELF5, CENPE, CENPF, CENPH, CENPW, CFH, CHD7, CLASP2, CNTN1, CNTN3, CNTNAP5, COL11A1, COL9A1, COPZ2, CPAP, CPQ, CRB1, CRMP1, CSMD2, CSRP2, CST3, CTBS, CTTNBP2, CUX2, CXXC4, CYBRD1, CYP27C1, DAB1, DCT, DCX, DDIAS, DDIT4L, DEPDC1B, DEPDC7, DGKI, DLL1, DMRT2, DNM3, DOCK3, DPYSL4, DSCAM, DSCAML1, DTL, DUSP26, DYNC1I1, EFEMP2, EGF, ELAVL2, ELAVL4, ELFN2, ELMO1, EMP3, ENAH, EPHB1, EPHB2, EPHX2, ERBB3, ESCO2, EVA1C, EXO1, EYA1, FA2H, FAM107B, FAM13C, FAM222A, FAM89A, FANCI, FAXC, FBXO32, FGF12, FHOD3, FLRT1, FRRS1L, FUT9, GABRA3, GABRB3, GABRQ, GAL3ST1, GALNT13, GFRA1, GLCCI1, GLMP, GNAI1, GNG2, GNG4, GPC2, GPM6A, GPR17, GPR85, GPX8, GRB14, GRHL1, GRIK2, GSAP, GTSE1, HECW1, HEY2, HFE, HOXD8, HUNK, ICAM3, IGSF9B, IL1RAPL1, INA, INAFM1, INAVA, IRX2, ITGA7, JADE2, JADE3, JPH3, KCND2, KCNJ9, KCNN4, KCNQ5, KCNS3, KIAA1549, KIF11, KIF14, KIF15, KIF18B, KIF21B, KIF26A, KIF5C, KLF9, KLHL23, KLRC3, KLRC4, KNL1, L1CAM, LAMA2, LGR5, LINGO1, LMF1, LMNB1, LPAR4, LRCH3, LRRTM1, LRRTM4, LSAMP, MAD2L1, MAGEH1, MAGEL2, MAGI1, MAP2, MAPK10, MAST4, MCM10, MDFI, MDFIC, MDGA2, MEGF11, MEX3A, MEX3B, MICA, MKI67, MLLT11, MMP16, MND1, MOB3B, MOXD1, MTCL3, MYBL1, MYRF, MYT1, NANOS1, NCAM1, NCAM2, NCAPH, NEK2, NETO1, NFYA, NKAIN1, NKAIN4, NKD1, NKX2-2, NOL4, NPEPL1, NPR3, NR0B1, NSD2, NSG1, NSG2, NUF2, NXN, NXPH1, OLIG2, ONECUT2, OPCML, OPLAH, OSBPL3, P2RX7, PAFAH1B3, PAK3, PAK5, PANX1, PBK, PCSK5, PDE10A, PDE3B, PDGFRA, PDLIM4, PGAP4, PHACTR3, PIMREG, PIPOX, PKIA, PKIB, PKP4, PLA2G5, PLAAT1, PLCB1, PLCB4, PLCXD2, PLEKHA7, PLPPR1, PLTP, PODXL2, PPM1E, PRC1, PRKCZ, PRPS2, PTBP2, PTGS1, PTH2R, RAB33A, RAB34, RAB3C, RAB9B, RAC3, RALGPS2, RASL11B, RBM47, REC8, REEP1, RIMS2, RIPPLY2, RNASE4, RNF130, RNF135, RPRM, RRAS, RTKN2, RUFY3, SALL3, SAPCD2, SART1, SATB1, SBK1, SCN1A, SCN2A, SCN3A, SCUBE3, SELENOP, SERPING1, SFPQ, SGMS2, SGO2, SHANK2, SHC1, SHC3, SHD, SHISAL1, SHROOM3, SIM2, SIX5, SLC16A14, SLC16A4, SLC1A1, SLC1A6, SLC2A10, SLC2A13, SLC35F2, SLC38A1, SLC44A1, SLC66A3, SLC67A1, SLC8A3, SLCO5A1, SLITRK1, SLITRK2, SMIM3, SNAP91, SNX22, SORCS3, SOX1, SOX10, SOX11, SOX4, SOX5, SOX6, SP100, SPATA20, SRCIN1, SRSF12, ST8SIA2, ST8SIA3, STEAP3, STMN2, STMN4, STOX2, SUSD5, SYT13, SYT16, SYT6, SYTL4, TAGLN3, TET1, TFCP2L1, THAP2, TLN1, TMEFF2, TMEM132B, TMEM132C, TMEM154, TMEM196, TMEM221, TMSB15A, TMT1B, TNFRSF11B, TNR, TOP2A, TOX3, TRIM22, TRIP6, TSC22D1, TTC9, TTK, UBE2QL1, UBE2T, UGT8, USP53, VAMP5, VASH2, WASF1, XKR4, YAP1, YPEL1, ZC4H2, ZDHHC22, ZFP36, ZFP69B, ZNF217, ZNF300, ZNF536, ZNF678, ZNF711, ZNF804A, ZWILCH

Column: MOL2-14-2727-s002.xlsx-Mesenchymal_vs_rest-Gene_Symbol
Caption: samples. Noteworthy, a number of DLX genes (DLX1, DLX2, and DLX5; Tables S6 and **S7**)  Table S7. Genelist of glioblastoma and chromosome localization  Click here for additional data file
Genes (1271): ABAT, ABCA1, ABCA13, ABCA6, ABCC3, ABCD2, ABLIM1, ACP3, ACP5, ACP6, ACSBG1, ACSL1, ACSL6, ACTN2, ACTR3C, ADA2, ADAM12, ADAM22, ADAM28, ADAM8, ADAMTS12, ADAMTS2, ADAMTSL1, ADCY1, ADCYAP1R1, ADD2, ADGRB3, ADGRE1, ADGRE2, ADGRE5, ADGRG1, ADGRV1, ADORA3, AFDN, AFF3, AGA, AGPAT4, AGT, AHNAK2, AIF1, AKAP19, AKAP7, AKR1B10, ALDH5A1, ALDH7A1, ALDOC, ALOX15B, ALOX5, ALOX5AP, AMER2, AMPD3, ANG, ANKFN1, ANO1, ANOS1, ANPEP, ANTXR2, ANXA1, ANXA2, ANXA4, AOAH, AP1S3, AP3B2, APBA2, APBB1IP, APBB2, APC, APOBEC3G, AQP3, AQP4, AQP9, ARC, AREG, ARGLU1, ARHGAP18, ARHGAP24, ARHGAP29, ARHGAP30, ARHGAP35, ARHGAP5, ARHGAP9, ARHGDIB, ARHGEF4, ARHGEF7, ARK2C, ARL11, ARMH4, ARPC1B, ARPP21, ARSI, ASCL1, ASPN, ASRGL1, ASTN1, ASXL3, ATAD2, ATAT1, ATCAY, ATP1A2, ATP2B2, ATP5F1E, ATP6V1G2, ATP8A1, ATP8B1, ATP8B4, AZGP1, B3GALT2, B3GAT1, B3GAT2, B3GNT2, B4GALT1, BACE2, BACH2, BCAN, BCL2A1, BCL3, BCR, BDKRB2, BICC1, BIRC3, BMP7, BNC2, BRINP2, BRIP1, BSN, BST1, BTBD17, BTG3, C1QA, C1QB, C1QC, C1QTNF1, C1R, C1RL, C1S, C1orf162, C1orf21, C2, C2orf72, C2orf80, C3, C3AR1, C3orf70, C5AR1, C5orf46, C6orf141, CA12, CAB39L, CACNA2D4, CADM2, CADM4, CALHM6, CALU, CAMK1D, CAMK2G, CAMK4, CAMTA1, CAND1, CAPG, CARD16, CARD6, CASKIN1, CASP1, CASP4, CASP8, CAV1, CAV2, CAVIN1, CAVIN3, CBX2, CCDC71L, CCL13, CCL18, CCL2, CCL20, CCL5, CCL7, CCL8, CCND2, CCR1, CCR2, CCR5, CD109, CD14, CD163, CD164, CD1D, CD2, CD200, CD209, CD248, CD300A, CD37, CD44, CD48, CD52, CD53, CD55, CD58, CD69, CD74, CD84, CD86, CD93, CDC25A, CDC7, CDCA7, CDCA7L, CDCP1, CDH10, CDH11, CDH20, CDK19, CDK5R1, CEBPB, CECR2, CELF3, CELF4, CELF5, CELSR3, CENPF, CENPV, CEP78, CFB, CFD, CFH, CFI, CHD2, CHD7, CHDH, CHI3L1, CHPT1, CHRNA9, CHST2, CHST9, CIMAP1B, CKB, CLASP2, CLDN23, CLEC2B, CLEC4A, CLEC7A, CLIC1, CLIC2, CMKLR1, CMTM4, CMTM7, CMTM8, CNIH3, CNKSR2, CNP, CNRIP1, CNTN1, CNTNAP5, COL12A1, COL13A1, COL15A1, COL18A1, COL1A1, COL1A2, COL22A1, COL3A1, COL5A1, COL5A2, COL6A1, COL6A2, COL6A3, COL8A1, COPZ2, CP, CPAP, CPD, CPED1, CPLX1, CPM, CPQ, CPSF6, CPVL, CR1, CRACD, CRB1, CREB5, CREBZF, CRIPT, CRMP1, CRTAM, CRTAP, CSF1R, CSF2RA, CSF2RB, CSMD1, CSPG4, CSPG5, CSRNP3, CSTA, CSTF3, CTBS, CTNND2, CTSB, CTSC, CTSS, CTSZ, CXCL12, CXCL13, CXCL14, CXCR4, CXXC4, CYB5R2, CYBA, CYBB, CYCS, CYFIP2, CYP1B1, CYTIP, DAB2, DCBLD2, DCC, DCLK1, DCLK2, DCUN1D5, DCX, DDAH1, DDR2, DENND1A, DENND2A, DEPDC1B, DEPP1, DGKB, DIPK1C, DIRAS2, DIS3L2, DKK1, DLGAP1, DLL1, DLL3, DMAC1, DNER, DOCK2, DOCK5, DOCK8, DOK3, DPP4, DPP6, DPP7, DPYD, DPYSL4, DPYSL5, DSC2, DSCAM, DSCAML1, DSE, DSEL, DST, DTL, DTNA, DTWD1, DUSP1, DUSP23, DUSP26, DUSP8, EBI3, ECM1, EDNRB, EFEMP2, EFHD1, EFNA2, EID2B, EIF3M, ELAVL1, ELAVL2, ELAVL3, ELAVL4, ELF4, ELFN2, ELL2, EMB, EMILIN1, EMILIN3, EMP2, ENAH, ENHO, ENPP4, ENPP5, ENTREP1, EPHA3, ERBB4, EREG, ERO1A, ESYT2, ETNPPL, EVA1A, EVI2B, EXO1, EZH2, F13A1, FAM114A1, FAM13C, FAM171A1, FAM181B, FAM20A, FAM20C, FAM222A, FAM78B, FANCI, FAP, FARP1, FAS, FAT3, FBLIM1, FBN1, FBP1, FBXL16, FBXO30, FBXO32, FCER1G, FCGR2B, FCGR2C, FCGR3B, FGFBP3, FGFR2, FGFR3, FGL2, FHL2, FIBIN, FIP1L1, FKBP11, FLI1, FLNA, FLRT1, FLVCR2, FN1, FNBP1L, FNDC3B, FNDC5, FOLR2, FOSL1, FOSL2, FOXO6, FPR1, FPR2, FPR3, FREM2, FRY, FSD1L, FUCA1, FUT9, FXYD5, FXYD6, FYB1, FZD1, FZD3, G0S2, GABBR1, GABRQ, GAD1, GADD45G, GALNT12, GALNT5, GALNT6, GAPT, GCLM, GCNT1, GDAP1L1, GDPD1, GFPT2, GIMAP1, GIMAP2, GIMAP4, GIMAP6, GIMAP7, GIMAP8, GKAP1, GLCCI1, GLIPR1, GLMP, GMFG, GNA15, GNAO1, GNAS, GNG2, GNG4, GNS, GOLGA7B, GPC2, GPC4, GPHN, GPM6A, GPNMB, GPR137C, GPR160, GPR171, GPR183, GPR34, GPR39, GPR65, GPR82, GPR84, GPRC5A, GPRIN3, GPSM2, GPX3, GPX8, GRB10, GRIA2, GRIA3, GRIA4, GRIK3, GRM3, GSAP, GSN, GUCY1A2, GXYLT2, GZMA, GZMB, GZMK, H2AC6, H2BC12, H2BC5, HACD4, HAMP, HAS3, HAVCR2, HBEGF, HCK, HCLS1, HDAC9, HEPACAM, HES5, HES6, HFE, HGF, HHEX, HIP1R, HIPK2, HIVEP3, HK3, HKDC1, HLA-DMA, HLA-DMB, HLA-DOA, HLA-DPA1, HLA-DPB1, HLA-DQB1, HLA-DRA, HLA-DRB1, HMGA2, HMGCS1, HOMER1, HOXB6, HPD, HPSE, HRH2, HRK, HSPA6, HTATIP2, HUWE1, IBSP, ICAM1, ICAM3, ID4, IER3, IFI16, IFI30, IFITM2, IFITM3, IGDCC3, IGF1, IGFBP6, IGSF3, IGSF9B, IKBIP, IKZF1, IL10, IL10RA, IL13RA1, IL15, IL17D, IL17RB, IL17RD, IL18, IL18R1, IL1R1, IL1R2, IL1RN, IL21R, IL2RA, IL4I1, IL4R, IL6, IL6R, IL7, IL7R, ILDR2, IMPA2, INAFM1, INAVA, INSC, INSYN1, IQGAP1, ISG20, ISLR, ITGA3, ITGA4, ITGA9, ITGAM, ITGB1, ITGB2, ITGB3, ITGB4, ITGBL1, ITPR3, ITSN1, JADE2, JADE3, JAK3, JAKMIP1, JAKMIP2, JAML, JCHAIN, JPH3, JUNB, KANK1, KBTBD11, KCNA2, KCNC1, KCND2, KCNE3, KCNH8, KCNJ10, KCNJ15, KCNJ4, KCNMA1, KCNN2, KCNN3, KCNN4, KCNQ2, KCTD15, KDELR3, KIAA1549, KIF15, KIF18B, KIF1A, KIF1B, KIF21A, KIF21B, KIF5C, KIRREL1, KLF12, KLF15, KLHL23, KLHL6, KLRB1, KMO, KRT7, KY, KYNU, LACC1, LAIR1, LAMB1, LAMC1, LAMP2, LAMP3, LAPTM5, LAYN, LCP1, LCP2, LGALS8, LHFPL4, LIFR, LILRB1, LILRB2, LILRB4, LINGO1, LIX1, LMF1, LMNB1, LMO4, LNPEP, LOXL1, LOXL2, LRATD2, LRCH3, LRRC15, LRRC3B, LRRC8E, LRRFIP1, LRRN1, LRRN4CL, LRRTM2, LSAMP, LST1, LTBP2, LTC4S, LUM, LUZP2, LY75, LY86, LY96, LYN, LYVE1, LYZ, MACIR, MAD2L1, MAFB, MAGI1, MALL, MAN1A1, MAN1C1, MAN2A1, MANEAL, MAP2, MAP3K8, MAP4, MAP4K4, MAPK10, MAPK13, MAPT, MARCO, MARK1, MASP1, MCHR1, MCM10, MDFIC, MEGF11, MELTF, MERTK, MET, METRNL, MEX3A, MFAP2, MFAP5, MGAT4A, MGP, MIB2, MICA, MICAL2, MICB, MICU3, MILR1, MMP14, MMP16, MMP19, MMP7, MNDA, MOCOS, MPEG1, MPPED2, MPZL2, MR1, MRC1, MRC2, MREG, MRO, MRPS25, MS4A4A, MS4A6A, MS4A7, MSR1, MTSS2, MTURN, MUC1, MVP, MXD1, MXRA5, MXRA7, MXRA8, MYBL1, MYCN, MYEF2, MYL9, MYO10, MYO16, MYO1G, MYOF, MYT1, NABP1, NAIP, NAMPT, NAP1L5, NAV2, NBEA, NCALD, NCAM1, NCAN, NCF2, NCF4, NCKAP1L, NCKAP5, NCOR2, NDRG2, NDRG4, NFATC2, NFE2L3, NFIA, NFIB, NFKBIZ, NFYA, NHS, NIBAN1, NIPAL2, NKAIN3, NKAIN4, NKD1, NLGN3, NLRC4, NMRK1, NNMT, NOD2, NOL4, NPAS3, NPC2, NPL, NRCAM, NREP, NRP1, NRP2, NRXN1, NRXN2, NSD2, NSG2, NSUN6, NT5DC1, NTM, NTRK2, NTRK3, NTSR2, NUF2, NUPR1, NXPH1, OLFML2B, OLFML3, OLIG1, OLIG2, OMG, ONECUT2, OSBPL3, OSM, OTUD7A, P4HA2, P4HB, PAFAH1B3, PAK3, PALM, PAPLN, PAPPA, PAPPA2, PARVG, PAX6, PCDH10, PCDH17, PCDH19, PCOLCE, PCSK2, PDE4DIP, PDIA5, PDK3, PDLIM1, PDP1, PDPN, PDZRN4, PEG3, PGAP1, PGM2L1, PHF11, PHF21B, PHGDH, PHLDB2, PHLPP1, PHYHIPL, PID1, PIK3AP1, PIK3C2B, PIK3CG, PIK3R5, PILRA, PIMREG, PITPNC1, PKP4, PLA2R1, PLAG1, PLAGL1, PLAU, PLAUR, PLBD1, PLCXD2, PLD1, PLEK, PLEKHH1, PLIN2, PLP2, PLPPR1, PLTP, PLXDC2, PMEPA1, PODXL2, POPDC3, PPARGC1A, PPIC, PPM1E, PPM1L, PPOX, PPP1R3B, PPP2R2C, PRF1, PROCR, PROS1, PRR18, PRRG4, PRRT2, PRRX1, PRSS23, PRUNE2, PSAT1, PSD2, PSIP1, PSTPIP2, PTBP2, PTCH1, PTER, PTGER4, PTGES, PTPN22, PTPRC, PTPRD, PTX3, PURG, PYCARD, PYGL, RAB11FIP1, RAB11FIP3, RAB27A, RAB38, RAB3C, RAB6B, RABGAP1L, RAC2, RAC3, RALGPS1, RALYL, RAP1GAP, RAPGEF4, RARRES1, RASL10A, RASSF3, RASSF5, RAVER2, RBM47, RBMS1, RCAN2, REEP1, RERGL, RET, REV3L, RFC3, RFTN2, RFX3, RFX4, RGCC, RGS1, RGS17, RGS18, RGS2, RGS7, RGS7BP, RHBDF2, RHBDL3, RIMKLB, RIMS1, RIMS4, RIPPLY2, RLBP1, RNASE1, RNASE2, RNASE4, RNASE6, RNF130, RNF149, RNF157, RNFT2, ROBO2, RPE65, RPL27A, RPRML, RPS20, RRAS, RSKR, RUFY3, RUNDC3A, RUNX2, S100A11, S100A4, S100A8, S100A9, SALL3, SAMSN1, SAPCD2, SASH3, SBK1, SCG3, SCIN, SCN2A, SCN3A, SDC1, SDC2, SEC24D, SEL1L3, SELL, SELPLG, SEMA3A, SEMA3C, SEMA6A, SEMA6D, SERPINA1, SERPINB1, SERPINE1, SERPINF1, SERPING1, SERPINH1, SEZ6, SEZ6L, SGIP1, SGMS2, SH3TC1, SHANK2, SHC1, SHC3, SHD, SHISA6, SIGLEC1, SIGLEC10, SIGLEC7, SIRPB2, SLA, SLAMF8, SLC11A1, SLC14A1, SLC16A10, SLC16A14, SLC16A3, SLC16A9, SLC1A4, SLC24A3, SLC25A24, SLC25A27, SLC25A4, SLC25A43, SLC26A2, SLC2A3, SLC2A5, SLC30A10, SLC31A2, SLC39A4, SLC39A8, SLC5A3, SLC60A1, SLC66A3, SLC67A1, SLC6A1, SLC6A11, SLC6A6, SLC7A7, SLC7A8, SLCO2B1, SLFN12, SLFN5, SLIT1, SLITRK1, SLITRK2, SMAD9, SMAGP, SMIM17, SMIM3, SNAP91, SNCAIP, SNX20, SOBP, SOCS3, SORD, SOWAHA, SOX11, SOX4, SOX5, SOX6, SOX8, SOX9, SP100, SP140L, SPAG4, SPAG5, SPATS2L, SPECC1, SPHK1, SPINT2, SPOCD1, SPOCK2, SPON1, SPSB1, SPTLC3, SQOR, SRCIN1, SRD5A1, SRGAP3, SRGN, SRPX, SRPX2, SRSF12, ST14, ST3GAL6, ST6GAL2, ST8SIA4, STAB1, STEAP1, STEAP3, STEAP4, STING1, STK26, STMN4, STOM, STOX2, STRBP, STRIP2, SULF1, SVIL, SYK, SYNGR2, SYNGR3, SYPL1, SYT16, SYT17, SYTL4, TAC1, TACC2, TACSTD2, TAFA5, TAGLN3, TBC1D8, TBC1D8B, TBXAS1, TCAF2, TCF4, TCIRG1, TDO2, TENT5A, TES, TFAP2C, TFEC, TFPI2, TGFB1, TGFBI, TGFBR2, TGM2, THAP2, THBD, THBS1, THEMIS2, THRA, TIFA, TIMP1, TLN1, TLR1, TLR2, TLR4, TLR5, TLR7, TLR8, TM6SF1, TMEM108, TMEM132B, TMEM151B, TMEM176B, TMEM178A, TMEM273, TMEM35A, TMEM37, TMEM52B, TMEM70, TMOD2, TNFAIP2, TNFAIP3, TNFAIP8, TNFRSF10C, TNFRSF10D, TNFRSF11A, TNFRSF12A, TNFRSF1B, TNFSF10, TNFSF13, TNFSF13B, TNFSF4, TNFSF8, TNR, TOP2A, TOX3, TPM3, TPP1, TPRG1, TRAF3IP3, TRAF4, TRAM2, TREM1, TRIL, TRIM24, TRIM38, TRMT9B, TSPAN12, TSPAN18, TSPAN7, TSPOAP1, TTC39A, TTC9, TTC9B, TTYH1, TTYH2, TUB, TWIST2, TWSG1, TXNL1, TYMP, TYROBP, UBE2QL1, UHRF1, UNC5A, UNC80, UPP1, UQCRB, USP2, USP46, VAMP5, VAMP8, VAV1, VDR, VMO1, VNN1, VNN2, VSIG4, VXN, WASF1, WASF3, WDR13, WDR17, WDR37, WDR76, WNT2, WWTR1, XKR4, XYLT1, YPEL1, ZBED11, ZBTB18, ZC3H12A, ZC3HAV1, ZCCHC18, ZDHHC21, ZDHHC22, ZDHHC9, ZEB1, ZGRF1, ZNF114, ZNF300, ZNF302, ZNF431, ZNF436, ZNF519, ZNF540, ZNF662, ZNF677, ZNF704, ZNF711, ZNF738, ZNF850, ZNF853
